Paper: PMC5784841
Source: Rummagene, which extracts columns of genes from supplementary tables. Genes are given as human symbols even where the study used another organism, and not in the table's order.

Column: v1.xml-Table_4-Gene
Genes (9): DENND1B ITGA11 PCGF5 METAP1 MAP1LC3B2 RUSC2 NSL1 YY1 ABCF2
